Paper: PMC7792045
Gene lists read by software from the paper's tables and supplementary files (Rummagene). Names were converted to human gene symbols, whatever the organism studied; row order is not kept.

Column: 13287_2020_2085_MOESM1_ESM.docx-0-Primer
Caption: internal control gene (ACTB), pluripotency marker genes (OCT-4, NANOG), osteogenic differentiation-related genes (RUNX2, ALP, COL**1**)  Additional file 1. Additional file of supporting information
Genes (6): BGLAP ACTB RUNX2 TERT COL1A1 NANOG

Column: 13287_2020_2085_MOESM1_ESM.docx-0-Unnamed_1
Caption: internal control gene (ACTB), pluripotency marker genes (OCT-4, NANOG), osteogenic differentiation-related genes (RUNX2, ALP, COL**1**)  Additional file 1. Additional file of supporting information
Genes (5): BGLAP COL1A1 RUNX2 TERT ACTB
